Source: Rummagene, which extracts columns of genes from supplementary tables. Genes are given as human symbols even where the study used another organism, and not in the table's order.

Genes (7): ACHE, AHCY, AR, DHFR, NR3C2, PTGS2, SRC
Column: 41401_2022_Article_996.nxml--Target
Caption: which is superior to 0.66 by Durrant and closed to 0.74 by DrugRep-xtal (Table **1**)  Enrichment tests using DUDVinaaACHEARCOX-2DHFRMRP38PDGFrbSAHHSRCAVE.

Paper: PMC9549438
